Paper: PMC13674140
Gene lists read by software from the paper's tables and supplementary files (Rummagene). Names were converted to human gene symbols, whatever the organism studied; row order is not kept.

Column: BJH-209-1538-s001.docx-3-Sequence_PAM_Score_Mismatches_Gene_Locus_4
Genes (5): ABCB1 RFX7 SAMD9 SLFN5 TXLNA
